Paper: PMC11141153
Gene lists read by software from the paper's tables and supplementary files (Rummagene). Names were converted to human gene symbols, whatever the organism studied; row order is not kept.

Column: main.nxml-Table_1-Gene
Genes (133): PALMD, BDH1, CDNF, PRDX6, PFDN6, LRP1, GBE1, PMPCB, DST, USP9X, ACTC1, EIF3E, PCBP1, ATP5PF, RTN3, LARS1, HHATL, NAE1, NDUFB3, COXFA4, PAM16, TAGLN2, FN1, ACADSB, MEMO1, OCIAD1, COPS7A, GAA, MAT2A, ME1, CDC37, HSPB2, TBCA, SMC1A, CXADR, FLNB, PFDN4, MYH7B, DNAI4, VPS25, PDXP, ARL6IP5, MYOM2, HNRNPC, TUBB6, SMS, AHNAK, SNRPD3, EOGT, TCP1, HSPB7, SRSF2, NCOR2, MAP4, CCT2, HSPB1, NDUFB1, ATP5PD, PPP1R12C, RNF17, SMYD2, SFPQ, HECTD3, RTN4IP1, MXRA7, VAPA, NDUFB7, FDPS, LPP, EPHX1, HNRNPA1, IPO5, NDUFA6, NES, GPD1, CBX1, CORO1C, ASS1, COBL, RPLP2, NDUFB8, ZSWIM8, EHD1, ETHE1, SLC25A6, CCAR1, PKIG, PFDN1, COX6A2, NDUFS6, UFC1, DGKD, MTX2, GORASP2, GLRX, LMNA, PSMB4, DYNLRB1, RPL24, AUTS2, NDUFB9, BOLA2B, PLIN3, RNH1, PCBD2, NAV2, EIF2S3, PLBD1, PLPBP, MAPKAPK3, ENO2, GRHPR, SIRT3, RAB7A, PPP1R11, CLTB, CARHSP1, GANAB, ARPC3, POLR3D, MACF1, HADH, ATP4A, IL6, EEA1, CAVIN1, ALDOA, MPRIP, PLG, KRT3, NENF, SMCO4, ITGAX

Column: mmc2.xlsx-Supplementary_Table_S1_1-Gene_Name
Genes (527): ZPR1, NPDC1, SLC30A4, EBNA1BP2, SH2D3C, BOP1, PIWIL2, PTRH2, CEBPG, SURF6, RING1, APBB3, PSMD8, KCTD15, AGBL2, NUP43, MISP3, POPDC1, RALGPS2, CDC42EP5, FAM13A, CDK5RAP2, TBL3, SLC1A4, NAP1L3, TRIM5, PCYOX1, PHACTR4, ZC3HAV1, PPP1R14B, SERPINB6, CRELD2, B2M, TRDN, B9D1, GAS2L1, PLEKHA5, EGFLAM, PPP2R3A, LAMC2, CEBPA, MT1G, ZNF106, DNM1L, MARK4, BBS7, ASGR1, DDIT3, ENTR1, PHF11, MAT2B, GDPD3, GREB1L, ID3, HDAC9, ODC1, RPSA, GBP2, FXYD5, MYO9A, DEXI, UNC45A, GANC, SLC16A7, RRS1, FDFT1, UBE2J2, HES4, HLA-E, GNB2, NRK, IFRD2, MLKL, TIFA, ATOSA, CMTR2, SH2B2, TOLLIP, CCNG2, ESAM, COLGALT1, HNRNPH2, PLEKHO1, ADRM1, ETV2, SLC48A1, PPP4C, TUBB2A, PAQR9, PLSCR1, LETMD1, CFAP61, TEX10, ZNF619, WNT5A, ZNF706, NEBL, POP1, SSBP4, ARMC2, ARRB1, SEMA4F, CPED1, DDX11, MTFR1L, EXOC3L2, HOMER1, SERP1, PES1, GPSM1, LPL, PAQR3, TRADD, RBM42, FAM13B, NOP9, ITIH5, NABP1, IMPA2, GBP6, POLR2E, GATA2, NUBPL, BCCIP, CA5B, SDF2L1, AHCYL2, RAC1, BBS12, NCLN, PAGR1, GRINA, EXOSC5, DYNLT1, GADL1, PLEKHJ1, SAMD9, PRKCSH, CD300LB, DUSP12, TXNDC16, ZNF622, TRMT61A, WDR35, SLC25A42, SLC35E4, ARHGAP22, ENG, FAM161A, ATP1B4, MORC3, UBTD1, DENND2B, FGF7, CLEC14A, HDAC5, UTP3, DNAJC28, C1QTNF5, EIF3I, SEC61B, ABHD12, TPCN2, TRIM23, PFKL, ENOSF1, GTF3C3, WFIKKN1, RSL1D1, SLC25A30, PITPNA, RHOG, KNTC1, ITIH4, BCL2L14, NBL1, HEATR5B, BRIX1, RCN3, NT5C, ZFPM2, IDH3A, KDM1A, UCHL1, NGDN, DYNC2H1, PAK1IP1, TXNDC11, ASB14, SLC16A5, PDP1, ITPKA, C2CD5, TET2, SYNPO2, EXOSC6, GMPPB, POLR1F, CRTC2, WASHC4, CTTNBP2, KLHL31, AP5S1, EVA1B, FAM110D, SH3TC1, ZNFX1, ZDHHC12, ZNF292, PMS2, CYBB, NADK, PLP1, FBL, ADAM33, FUCA2, DBNDD2, SYNE1, ARPC1B, PELO, TNIP2, TMEM9, BST2, ALG3, AATF, EGLN2, LAMA2, C21orf91, CABLES1, TMED9, EGFL7, ELP1, DRC9, AASS, IFI44L, FKBP11, HSPA5, ALG13, EXO5, RGS19, RBM15B, SEC23B, INKA2, PSMB2, AIRIM, SESN1, FABP4, ARRDC5, LSP1, JPT1, KIF21A, SPIDR, HES7, SELENOS, MANF, NINJ2, THSD7B, DOK3, SMIM5, TUBGCP5, GRWD1, PRELID1, PRKCE, PLVAP, RRP9, SIGIRR, RENBP, METTL6, PDK3, ZMYM4, LIPE, TFPT, PRKAA2, RGS5, CASTOR1, MYO5A, EVA1C, RRP1, DAXX, CALR, VARS1, DNAJC13, ARPC4, NLE1, DMXL2, RABL6, DENND10, MAPK3, ECE1, RASA1, MBD2, SNRPB2, SH3BGRL3, ATOH8, SLC3A2, LCAT, SCARA5, B3GALT2, PKIA, SLC35D1, PARP12, CDC42EP1, ACSS1, NT5C3B, KCNK7, RIGI, SDE2, FAM89A, EIF4A1, PRMT2IP, EHBP1, SEC61A1, RUVBL1, MGME1, MYO1B, CCDC71, WDR5, REXO4, AGPAT5, FNDC1, ACOT7, SELENOO, ADAT2, CDKN1C, STRADB, SNRPB, CHN1, TTC27, SLC27A4, DUSP26, MGAT5, HM13, PGF, ITGB6, TRANK1, HCN1, METTL24, SLC22A17, HGS, PDGFA, CTU1, MYDGF, GRB7, LTO1, PRKAG3, EPC1, TNFRSF1A, TNFRSF19, COL5A3, TRIM24, PPFIBP1, RNF126, WWP1, GPATCH4, SLC2A4, CACNA2D1, GPR22, EXT1, PLCD1, CARHSP1, METTL1, WDR4, TCAIM, SSRP1, SOX18, MEGF6, GGT5, GBP1, WDR83, HSF1, ZNF808, NET1, CNPY3, LZTS1, VCPIP1, WDR19, SYCP3, PGS1, RNF213, TRIM2, CMPK2, NUCLEOLIN, COL15A1, RHOC, MRPS35, CARS1, PNRC1, PBX1, ZNF84, SRM, TRMU, PPIP5K1, CCM2, TGFB1, GNL3, S100A11, TTC3, B4GALT7, DENND6A, MPV17, C1QTNF4, TSPAN12, HMOX2, NTN4, TALDO1, MECP2, B3GAT3, TRIM56, TBC1D10A, TECRL, YPEL3, ID1, ARL5A, INO80E, RMC1, CAB39L, PNPT1, FRAS1, CERCAM, SNCAIP, RPGRIP1L, SLC35F1, IFIT1, CGAS, TESC, TSEN34, HERC6, PRPF38A, CDKN2AIP, RAPGEF2, TOR1A, ZNF132, TNRC6A, DCAF17, ZNF467, DDX49, RPL29, CLU, SFMBT2, TXN, LRFN3, SEMA6B, XRN2, ROR2, TANC1, HS1BP3, NOC2L, ABHD14A, ZNF593, N4BP3, WDR46, CLIC1, RALY, CSNK1G2, ZNF382, RHOD, CYB561D2, AGL, GAS1, CCND1, IRX3, ANKRD33B, NR1H2, C11orf96, SH3TC2, NOB1, LMNA, RPL13, SNX24, TOR4A, TRMT112, TRIM26, CHMP4B, RASIP1, GAR1, NOP56, GMCL1, PFKFB2, CFAP54, PBX2, GPM6B, LRRC72, MOB3C, ISYNA1, DLK1, CAVIN2, IL21R, FBXO40, STK39, ALPL, FHL3, JOSD2, RAMP2, DZANK1, BLTP1, PDAP1, MX2, CTDP1, NOL6, RRAD, VIM, WNK2, IER5L, TMEM208, TPRA1, FAM167A, BEAN1, F13A1, ABHD1, APRT, PRRG4, ATG4A, EIF2AK2, DTX3L, ATF4, ZNF444, DST, PXDC1, COL6A6, HOXB2, CHRDL1, INPP4B, PDIA3, TGFBI, MAT1A, RTN1, ENTPD2

Column: mmc3.xlsx-Supplementary_Table_S1_2-Gene
Genes (300): MYH7B, S100A9, CACYBP, CAST, SRRM2, CAB39, PALMD, TFIP11, PGM1, PMM2, PDLIM5, HSPB1, CANX, AHNAK, GLOD4, APOBEC2, P4HB, USP5, FUS, HEBP1, CSN1S1, RRAGA, BGN, PDK1, ST13, ACTR1A, NUDT9, CARHSP1, PSMD11, OCIAD1, MYL2, NENF, PNPO, DDX6, H3C1, ERP44, PM20D2, GLUD1, SRSF3, HNRNPR, RAB11A, PLEC, DCN, UGGT1, NDUFS4, APOH, PLPP3, MT-ATP6, PDXK, CFH, CAV1, HNRNPA1, MCCC2, COX7A1, MT-CO2, DNPH1, ANP32E, STUB1, CLGN, EPM2A, ARL8B, UTRN, GAPDHS, UBE2L3, RAB7A, ALDOA, RAB11B, CKB, IDE, ATP4A, TPM2, IAH1, DNM2, CRYAB, NUCB2, ANXA3, PYGB, COXFA4, EEF1A2, PSMA1, CCAR1, EIF3M, KRT3, TUBA4A, CAPG, TESC, CRYZ, LRP1, ECH1, NDRG4, S100A13, TSTD1, KRT75, PON2, JUP, EPDR1, SPTA1, KRT7, PGAM2, PSMA3, MAOB, PRDX6, KRT10, NRP1, ABCE1, ME3, PSMD9, PRKAG1, ARPC3, H1-3, THOP1, CFI, MTHFD1, LPP, PTCD3, YWHAH, KRT12, ADPRS, APOE, PFDN6, VCP, SYPL1, PRPF8, CDC37, TUBB2A, SQOR, SPTAN1, ARG1, ASAH1, LDHB, STOM, PSMC1, KRT25, KRT14, CAMK2D, TBCA, EEF1G, EZR, IQGAP1, NT5E, PPIE, ACSF2, LMNB2, PPME1, CD81, TNK1, GNA11, CASQ2, WARS2, MMUT, MAT2B, HBA1, RBM39, TPM4, MRPS22, AMT, DYNC1I2, MYOM2, YWHAQ, RPS16, MIF, HINT2, MRPL46, PTGES2, KANSL3, TXN, GBE1, SDHC, SPTB, CKM, SERPINB9, PHKG1, MFAP4, ATP1B4, PSMB5, ENO3, CFD, AZGP1, MAPDA, PSMA6, DNAJA2, RPS9, DDX1, PPA2, PLS3, CD9, H2AC6, AP2A2, HRG, PKM, CTBP1, FLNA, GNAI2, ACTA1, HSP90B1, MICOS10, HDHD5, ZSWIM8, UTP25, HNRNPH3, MAPK3, ALDOC, PHKA1, PCBP1, NDUFAF7, EIF4A2, DPYD, PAM16, COPS2, BLVRB, RPL30, ACSS1, EIF3K, DCUN1D1, MYPN, ARF1, SMC1A, PDK3, ACTN4, SOD2, HSD17B8, COMTD1, SPTBN4, NSF, IL6, SAR1B, JPH2, TNPO1, EPHX1, PHPT1, HADH, C7, MAPK14, SRSF2, STX4, TCP1, NES, MTAP, EEA1, PPID, KIF5B, SEPTIN2, HNRNPC, NDUFB3, CMYA5, ERP29, RPL36, RCN2, ATP5F1E, ENPP1, MXRA7, HNRNPD, ATP1A2, PPP2R1B, PYURF, HYPK, HIBCH, TXLNB, GOLGB1, MDH1, PREP, ECHS1, TPM3, KRT1, MCEE, FH, RPS8, SLC2A4, NT5C1A, ACADL, ATP2A3, IL12A, CORO1A, SLMAP, CAPNS1, SULT1C4, MTPN, MAPK12, GPD1L, PPP2R3A, HMGB1, BOLA2B, ETFDH, ARPC1A, CBX3, NRBP1, NDUFS2, LAMA4, NQO1, PADI2, EIF2S3, MGLL, WDR81, CALU, S100A16, PFDN1, LAP3, LTF, ANXA6, AGL

Column: mmc5.xlsx-Supplementary_Table_S3_1-Gene_Name
Genes (93): RNF17, SMCO4, BDH1, POLR3D, EIF3E, NDUFB8, DST, RTN3, CORO1C, MPRIP, MACF1, DYNLRB1, ACADSB, FLNB, PPP1R12C, MEMO1, NCOR2, SMS, GLRX, PLG, CDNF, NDUFB9, PLIN3, SMYD2, GORASP2, LMNA, CAVIN1, HSPB2, ENO2, NAE1, DGKD, SNRPD3, CXADR, PMPCB, GRHPR, TAGLN2, DNAI4, NDUFS6, PPP1R11, NDUFB7, NDUFA6, COPS7A, MAPKAPK3, EOGT, NDUFB1, PFDN4, RPL24, ME1, ARL6IP5, COBL, GANAB, LARS1, ETHE1, VPS25, PCBD2, PLBD1, ACTC1, IPO5, SFPQ, NAV2, USP9X, ATP5PD, CLTB, HHATL, MAP4, PSMB4, RNH1, CBX1, UFC1, HECTD3, ATP5PF, MTX2, RPLP2, HSPB7, PDXP, FN1, PKIG, TUBB6, SIRT3, AUTS2, GPD1, MAT2A, COX6A2, EHD1, PLPBP, ITGAX, GAA, FDPS, ASS1, RTN4IP1, SLC25A6, CCT2, VAPA
